Gene lists read by software from the paper's tables and supplementary files (Rummagene). Names were converted to human gene symbols, whatever the organism studied; row order is not kept.

Genes (20): NKX2-1, DUOX2, PAX8, DUOXA1, TG, THRA, GLIS3, TTF2, TRHR, TSHB, GNAS, TBL1X, IYD, TPO, DUOXA2, DIO2, IRS4, NKX2-5, TSHR, POU1F1
Column: 12862_2025_2440_MOESM1_ESM.docx-0-Gene_name

Genes (22): SLC16A2, TG, GLIS3, THRA, SLC26A4, TPO, SLC5A5, TSHB, POU1F1, NKX2-1, TSHR, DIO2, IRS4, TBL1X, DUOX2, IYD, GNAS, TTF2, PAX8, NKX2-5, DUOXA1, TRHR
Column: 12862_2025_2440_MOESM1_ESM.docx-0-Ensembl_gene_ID

Paper: PMC12481769
